Paper: PMC9287322 (part 1 of 5)
Source: Rummagene, which extracts columns of genes from supplementary tables. Genes are given as human symbols even where the study used another organism, and not in the table's order.

Column: 41467_2022_31810_MOESM5_ESM.xlsx-Supplementary_Dataset_3-Protein; 41467_2022_31810_MOESM14_ESM.xlsx-Fig_2G-Unnamed_1
Caption: eliminate resistant disease. To this end, we performed cell surface proteomic profiling of AMO1, L**3**  Dataset 3
Genes (710): STIM1, EFNA5, ITPR3, FZD6, SGCE, C6orf58, NEO1, EGR4, CAP1, CANT1, PTPRM, MT-CO1, PTPRF, EMP3, DSC1, EMD, TENM2, LYN, PIGK, F11R, NTRK2, STX17, BAX, AAK1, FAS, BCAM, IL2RG, PRRT3, RHEB, CD48, SFXN4, LSAMP, HYAL2, PTPRJ, EPHA6, FLRT3, TAOK2, DLG1, MTFP1, SUN2, CD99, QPCTL, NPC1, GPC6, TMC8, ABCB5, GPM6A, ABCG2, EPHB2, TNXB, PIGB, CD276, SLC31A1, LY9, MARK2, RFT1, B3GALT4, SYVN1, ESAM, SLC46A1, JAG2, SYNE2, ALG5, INTS5, RAB29, TENM3, LSP1, CPT1A, GLMP, AP2A1, RRAS, STX7, CMC2, ABCG1, TLR7, LAIR1, RELN, TRPV2, PDE3B, TMED1, TMC6, NT5C3A, SGCZ, NCAM2, LAMP5, HSPA9, S1PR2, SNTB2, STT3B, SLC43A2, PIGS, SYPL1, TLR9, GNA13, FADS1, ULBP2, AUP1, WFS1, TRAF3, NPTN, WNT5B, SDC1, SLC44A1, VDAC2, SUSD3, ATP5MK, PLPP1, DDR2, SGPP1, DDOST, YIPF2, SLC33A1, REEP5, ELFN1, PPM1L, CD63, BROX, ACVR1, VAPA, VDAC1, ESYT2, MFAP3, SPCS1, NKTR, RELL1, LAMB3, NPDC1, PILRA, ERAP1, LMF2, KCNQ5, HVCN1, PTPRK, SLC26A3, ITM2A, SLTM, GGH, EMC10, FADS3, RACK1, PTPRA, ABCB8, CD320, LRFN4, SLC1A4, CD86, PTPRD, YIPF3, STING1, CD151, MAPKAP1, VSTM4, GGT7, ADCY7, FUT8, EPHB4, QSOX2, KCNA3, ACKR3, PANX1, NRP2, SFXN1, GGT1, ALG9, CDS2, PSD4, PON2, XPR1, ANO6, MRS2, CLIC4, FCER2, EDEM1, NOB1, GPR15, AGRN, ROBO1, MILR1, EMC4, COX6C, SGPL1, LBR, TECR, RAB35, RNF5, NRG2, ZMPSTE24, LMAN2, RAB5B, MPZL1, DERL2, CLGN, SURF4, NCLN, JAGN1, IGF2R, PGAM5, JAM2, CD44, TAP2, PIGN, ALG11, CYB5B, ERN1, EXT2, AOC1, TNK2, FN1, TLR10, MAGT1, SNTB1, TLR1, FCRLA, LETM1, ROR1, DPM3, TSPO, MIPEP, GNB1, SLC44A2, ABCA1, MUC1, CD28, UXS1, IRAG2, SELENOI, TIMM21, CISD2, MFF, DSG1, DSG2, AAMP, MYO1G, TRPM2, MSMO1, NCAM1, CPNE1, LRP8, RTN4, RHOT1, SMAGP, FOCAD, ATP7A, AMFR, WNT5A, DERL1, C3AR1, CD19, LRP6, ITPR2, SPG7, MGAT3, XK, NOMO1, IKBIP, EPCAM, NRM, TMED5, COX7C, SEC62, ASPH, STOM, MGAT1, RER1, HLA-DRB4, WDR11, TMED9, TRPM7, TENM4, KCNN4, HACL2, CLN6, RGS19, S1PR4, MGST1, COX20, DCXR, MTCH1, MFAP1, MCAT, SRC, EVI2B, AIFM2, STBD1, CDC42, SYNE3, TMX2, MARK3, MCUR1, GPT, SLC37A4, MFN2, ICOSLG, TRAM2, ABCC5, PCDH9, CKAP4, CLCN7, AP2B1, DVL2, ICMT, SIRPA, CNNM4, TMEM63C, ATP9B, GPR55, FAT1, RAB8A, SLC30A9, DMD, MFSD1, CNTN5, SIT1, TPBG, CD82, UBR3, TRAF3IP3, OPA1, MICA, EMC1, VAMP7, RMDN3, ALG8, CNNM2, PDCD1, TMED4, CEMIP2, CLIC2, ERMP1, SCD5, LRFN1, SLC25A26, ANO9, CDIPT, MT-ATP8, CBARP, SLC25A15, CLCC1, HLA-DRB3, RHOG, RHOT2, FLOT2, TAP1, PIGG, RASA3, SLC25A32, RP2, OXA1L, APLP2, MMP15, SIRPG, LMBRD1, YIPF4, CD22, IGSF8, MFGE8, EFNB2, PIGT, TOMM22, AQP3, EI24, RAB28, PEX16, IL2RB, STX11, SV2A, LSR, TRAM1, ACSL4, ADCY3, LRP10, CD226, CD59, ANKH, LMTK2, HLA-DPB1, YIPF5, CD80, PLD3, MOXD1, CCR10, SLC30A1, CD109, GOLM2, UBR4, MUC21, VMP1, TMED7, LY75, LRBA, ACSL1, KCNA2, GNPTAB, VDAC3, SACM1L, GET1, ABCB7, MOGS, TMEM259, RAB5C, MAVS, MCU, MT-CO2, ERAP2, BTLA, HGSNAT, HEY2, EPHA3, DAG1, GPAT3, PIGO, CD37, CLIC1, AVL9, GPAT4, CERS2, APMAP, CD4, CD70, MTDH, MFNG, APH1A, KLRG2, PLPP3, CD38, RHOF, ATP6AP2, YIF1A, CD33, RRP12, ENPP4, EXTL3, RAB9A, GPAA1, LMAN1, RPN2, RDH11, MFN1, MMP16, TAPBP, MFSD8, PROCR, EFR3A, SORBS3, LDLR, IL21R, SLC25A10, DSC3, CADM2, SLC30A7, MEST, GRIK4, LAX1, BPNT2, SURF1, SV2B, ADCY9, ESYT1, SUN1, TEX10, CSF2RB, DCC, BST2, NSDHL, RAP1A, CRTAP, TTYH2, TFRC, EMC3, VNN2, MTCH2, NFXL1, PTPRB, ITM2C, ICAM3, TMEM9, TMED2, TLR6, SLC25A16, EMC7, ACSL5, TMCC3, IGSF3, FARP1, PDCD6, LEMD3, RAB3D, EPHA2, TEX28, RMP64, CD58, MBOAT7, ATG9A, SELL, COX15, BLK, SPCS2, CR1, CLN3, EMB, UNC5C, NCEH1, FFAR2, TPCN1, PIGU, EVI2A, MPV17, ROBO2, EMC6, LRIG1, CCPG1, ANO5, CD69, RAB18, CEPT1, LY6H, PTPRS, SFXN3, LRIG3, TTYH3, MT-ATP6, P2RX5, P2RY10, GRM4, HLA-DPA1, CIB1, ADRB2, CMC1, SRPRB, CD8B, ACSL3, PEX3, RTN1, STS, SLC25A30, ALG6, ATRN, VTI1B, CNTN1, HLA-DRB5, CD1D, RFTN1, PCDH1, MMGT1, LAMP1, SPNS1, ABCA7, CERS6, MANEA, CADM1, RAB30, CLMN, EFHD2, CD72, TMX4, PTGES2, STX4, YIPF1, ENPP1, TMED3, EHD1, ADAM9, SFXN2, CD53, SLC30A6, CHAF1A, PREB, OCLN, NOC4L, SMOC1, JAG1, CDON, CXCR4, ANXA2, ITPR1, ABCD3, COQ8B, RRBP1, IGF1R, ADA, LIME1, TMEM67, CISD1, CLDN1, PTPRG, NRCAM, SPCS3, IL3RA, PRAF2, ATP6V0A1, FLOT1, PVR, BCAP31, MCAM, VCAM1, HM13, ADCY6, ST6GAL1, P2RX1, TIMM50, RAB8B, CLCN6, FADS2, FCRL4, SSR3, MIA3, CNNM3, RTN2, PECAM1, LIN7C, ICAM5, PTPRC, RAC1, FOLH1, BTAF1, NDST1, ICAM1, HHLA2, VPS28, TOR4A, ABCC4, AP2M1, NDC1, GLCE, TMUB1, HCLS1, BMPR2, AP2S1, RAB1B, NEMP1, MET, EFNA1, ST14, STX5, EHD4, ALG3, CIP2A, DHCR7, ALG1, RHOA, CLCN3, IL6R, LAMP2, MCL1, CCR1, HERC1, TPST2, ZFPL1, RAB5A, RPN1, VAPB, ABCB6, CD83, PHIP, MGAT2, SOAT1, WDFY4, MERTK, UBAC2, P2RX7, PARL, ERG28, STT3A, HACD3, TMX1, STK10, HACD2, AP2A2, YPEL5, FCHO1, ODR4, ARL6IP5, CHPF2, DERL3, C5orf15, GOLM1, MLEC, ITCH, SLMAP, CADM4, MFSD6, CD47, EFNB1, ECE1, MTX1, NAPSA, TMX3, REPS1, MGST3, PODXL, SCRIB, DAD1, SEC63, ALG2, ABCD1, CCR7, ALCAM, TOMM20, TIMM23, KTN1, MPC2, CR2, P2RY8, EBP, FKBP8, ICAM2, USE1, MELK, INSR, TMCO1

Column: 41467_2022_31810_MOESM5_ESM.xlsx-Supplementary_Dataset_3-Gene
Caption: eliminate resistant disease. To this end, we performed cell surface proteomic profiling of AMO1, L**3**  Dataset 3
Genes (1297): SPTLC1, KCNA3, TMEM259, ATP1A1, XXYLT1, TNFRSF11A, FAS, DSG1, TMEM97, SPCS2, ATP9B, CYB5R1, SLC9A9, CLPTM1, SYNE2, ELFN1, KCNN4, INTS5, CDS2, IL2RB, HLA-E, ENPP1, SLC23A2, ATP6AP1, NOB1, NOMO1, SEC11C, NECTIN2, CLCN3, IGSF8, PARL, ATP8B1, TMX2, CLMN, ITM2A, AP2M1, HACD3, POMK, GALNT6, CD86, ATP13A3, MAPKAP1, SLC7A1, ACSL3, SSR3, DVL2, SLC39A6, SURF1, HLA-DRB4, ICAM1, PCDH1, RHOG, SLC4A2, RAB33A, SNAP23, MFGE8, SLAMF7, TM9SF3, PGRMC2, TRPM7, BMPR2, SLC4A8, CCR10, KDELR2, SLC25A19, CANX, STT3A, JAG1, SLC4A4, TPCN1, SRGAP2, ABCB1, SIGLEC7, SLC67A1, SYPL1, TIMM50, NCEH1, SLC9A1, CLDND1, SPG7, HLA-B, RAB35, CPT1A, ABCB6, TMEM63C, GGCX, TMEM263, C1orf159, COQ8B, TMX4, HLA-DRA, ALG3, ATP7A, ALG1, SLC25A46, TGOLN2, BTN2A1, ADCY6, KCNA2, EPHA2, GXYLT1, RAB5A, RNF170, S1PR2, TMED3, MOXD1, AOC1, MT-ATP8, SLC37A4, ATP8B2, NFXL1, CD84, PLXNC1, CD37, ABCC1, CXCR4, TMEM201, SLC1A4, C5orf15, DERL3, SLC3A2, ITGAL, SLC26A2, MEST, EPHB4, TIMM17B, LRBA, MCAM, MAN2A2, HM13, BLK, FAM234A, APLP2, LYSMD3, STX17, USE1, PRRT3, ATP5MF, PRKD2, FAM162A, RAB11B, LMF2, TXNDC11, LMTK2, EPHX1, ALG5, SLC25A20, TMEM147, BPNT2, SV2A, AAMP, S1PR4, ITGA3, SCARB2, MERTK, ERLIN2, YME1L1, SIRPA, SLC4A11, DMD, COMTD1, NDUFB4, TIMM21, DHCR24, SLC16A1, MET, ALG8, EHD4, AQP3, SERPINE2, SLC25A25, PCNX3, SLC39A14, ITPRIP, CNTN1, CADM2, ITGB8, COX20, TMEM51, SDC1, ACSL5, MTCH1, ERN1, NEU3, PRKAR1A, CLASP1, RGS19, MACO1, SLC30A1, PIGS, ATP2A2, ENPP4, CD109, AVL9, CD320, GALNT7, TNFRSF1B, SLC75A1, CERS6, MBOAT7, NEMP1, CD82, SLC6A6, NCAM1, RAB9A, TM9SF2, GPAA1, PIGU, TMEM67, TM9SF4, ST14, EFNA5, NCR3LG1, IL6R, RMP64, RHOT2, TOR4A, IL10RB, LPL, EHD1, PTPRC, INTS2, KIRREL2, GRAMD1A, HCLS1, CCR7, MFN1, PIGO, GNPTAB, ERMP1, MME, CEMIP2, PIGG, ST3GAL6, MGST3, SGCE, NNT, ATAD3A, CLGN, TSPAN4, SLC38A2, LAMP5, RPN2, TRAF3, NT5E, DCBLD1, EMC7, RAB30, YIPF5, SLC30A6, CLPTM1L, TENM4, VTI1B, IFNAR2, SMOC1, SLC4A7, CYBB, SLC25A26, TMEM209, SDHD, SERINC1, GALNT10, CD48, ALDH3A2, CHST12, NAE1, LDLR, ATP2C1, EXT2, MYORG, CD99L2, TBC1D9B, ITGA6, LRRC8C, MPC2, EXTL3, PODXL, SLC11A2, TOR1AIP1, TMEM192, STX5, EFNB2, ACVR1, SGPL1, MMGT1, TMED4, EFHD2, SLC29A1, ADAM28, SLC25A30, RNF5, ATP6V0A1, MPDU1, LY75, RTN2, MSN, SEMA4C, SLC9A6, PTPRS, ST8SIA4, SLAMF6, SORT1, CD1D, ZDHHC5, RFTN1, LRP10, ABHD12, MARK3, TMEM43, LILRB4, TMED9, SLC7A6, AP2A1, ABCG1, MAGT1, MFSD6, ATP11A, KIAA2013, TMPO, SLC52A2, FCHO1, WNT5B, ERAP1, IQGAP1, KLRG2, ITPR2, CA9, APMAP, LRFN1, ATRN, SLC25A32, ICMT, CNNM3, SOAT1, AGPAT2, GLCE, MPZL1, PVR, CD74, TMEM62, BLTP1, RP2, GLT8D1, GPR155, DIAPH1, EMC4, RHBDF2, VKORC1, SLC39A8, LRRC59, FKBP8, TTYH2, SPARC, LRRC8B, MGAT1, PNPLA8, SLC5A6, CD4, IGF1R, ACKR3, SLC17A5, STEAP3, ALG6, LGALS1, ABCB7, GOLM2, UNC93B1, TMEM9, SLC7A11, ABCC4, APP, CD69, GGT7, ATP2A3, SLC25A22, VSTM4, PTPRJ, LPGAT1, TNFRSF4, SLC29A2, SLITRK1, SEC62, TLR10, ATP13A1, SYNGR2, GPC6, ICAM2, ST3GAL1, RRBP1, GRM4, SEMA4B, CYP20A1, TMED7, ANO5, WDFY4, TMEM237, ASPH, ALG11, HERPUD1, SLC25A51, RAB5C, NDUFB6, MICA, VAMP7, ITPR1, MCL1, TCIRG1, PACC1, TMEM273, CD28, CD300A, FAT1, CD72, SLC25A44, IKBIP, ANO9, NRXN1, BST2, TRAM1, LILRB1, CYP51A1, FLOT2, TLR6, SIGLEC5, FCER2, HAVCR2, TENM3, CD58, CKAP4, SEC22B, C16orf54, TMEM94, GPAT3, B4GALNT1, MBOAT1, RAC1, IGF2R, FLRT3, TMEM33, TMC8, NRP2, TMEM205, VPS28, PGAM5, FCRLA, IL18R1, TMEM109, COX6C, LBR, ITGAM, TMEM248, RAB3D, MAN1A2, SSR4, NRM, ITM2C, VDAC3, FLOT1, BTN3A3, DPY19L1, PDCD1LG2, INTS1, USP19, TMEM245, P2RX7, SLC25A17, STING1, CD80, LSAMP, CSF2RB, CCDC47, NDUFB5, DSG2, MBOAT2, CDC50A, SFXN1, RHBDD2, CPNE1, XPR1, LAX1, ENTPD1, BROX, AIFM2, TMEM214, RELN, ATP6V0A2, TMEM41B, SLC39A10, TMEM87A, TAP2, SIRPG, NKTR, ANXA2, TLR9, CHAF1B, ITPR3, ADAM9, LLGL1, ARHGAP17, SLC19A2, SLC16A10, ITGB5, CAP1, HLA-DRB5, TNFRSF18, BCAM, EFNB1, ELOVL1, AUP1, APBB1IP, MGST1, SCARB1, FNDC3B, SLCO4A1, ITGB2, PTPRCAP, BTN3A2, NAPSA, SLC2A3, SYNE3, NDC1, GPR108, KDELR1, ADCY3, STX11, ABCA7, PLXNB1, RFT1, LIN7C, FADS2, LAMP1, MT-CO2, PTGIR, LNPEP, MT-CO1, ADAM15, AGPAT5, TLR1, GGH, CD276, ZMPSTE24, ECE1, SCAMP3, ADAM23, ERG28, SLC2A5, KCNQ5, NDUFB8, BCS1L, TMC6, PDE3B, FAM234B, STK10, PLPP3, UNC5C, LRRTM4, RAB39A, SNTB2, NDUFB3, EFNA1, PLXNB2, EPHA3, SYVN1, LCLAT1, SLC46A1, SUN1, RHOF, ATXN2L, SLC13A1, UGCG, TAP1, EVI2A, TRPM2, BSG, RAB8A, TMED1, TTYH3, SLC15A4, EMC6, LMBRD2, EFR3A, MFSD8, B4GALT7, ATL2, AP2B1, STIM1, SLAMF1, GPR107, CD46, FAM8A1, MARK2, ITGA1, ODR4, CD8B, RAB1B, SFXN3, UBR3, SLC25A4, MCU, C3AR1, CD22, CHL1, GPR180, CD274, TENM2, SRPRB, EMC10, NCKAP1, MFSD1, FADS1, ABCD3, SLC35E1, ALG9, ALG2, VDAC1, YIPF1, RAB28, QSOX2, SEC11A, GALNT1, LRRC26, FOLH1, SLC12A4, CLCN7, B3GAT3, NDST1, M6PR, LMAN2, CDH17, CD83, CDON, COX7C, TSPAN14, YPEL5, DSC1, TOR1AIP2, AGPAT3, NECTIN1, FNDC3A, VDAC2, ROR1, ATL3, SPCS1, TSPAN33, DPM3, ROBO1, TMX3, TMEM63A, ZDHHC18, BCAP31, IL27RA, CLIC4, MFN2, SLC45A4, PON2, TOMM22, ADRB2, AP2A2, MUC1, DAD1, TSPAN3, SV2B, DDOST, WNT5A, ATP6V0D1, TM7SF3, ITGB1, STOM, NPDC1, RHEB, ERAP2, AFG3L2, IL3RA, ITGA5, OCLN, MTFP1, UBIAD1, BAX, CR1, SLC12A2, HVCN1, ADCY7, LRIG1, SLC25A3, GLG1, ATP1B3, RETREG3, ELFN2, HLA-DRB3, MS4A1, IL17RA, RACK1, MT-ATP6, TMUB1, FKBP11, SPPL2B, SLC38A10, SSR1, SELPLG, NCLN, CD63, TNFRSF10D, ADCY9, SLC44A2, B4GALT3, SEC61B, HIGD1A, ESYT1, VNN2, ANO6, TMEM70, RTN1, ABCD1, EI24, ATP8A1, SEC63, TNFRSF8, GPR55, TMCO1, SLC35F2, ESYT2, SLC43A1, DERL2, EFTUD2, CD38, RTN4, TMEM154, ADA, FOXRED1, SCD5, SEMA4D, SIGLEC9, LMAN2L, SLC43A2, PTPRB, TNFRSF17, PIP4K2A, ATG9A, CLEC7A, MT-ND1, ITGA4, SLC16A7, SLC1A5, TMEM131, XK, FAM171A1, ERGIC1, SLC9A7, NTRK2, PLD3, REPS1, CLIC1, SLITRK5, UBE2J1, PGRMC1, RUSF1, HLA-DRB1, PIEZO1, UBE2D3, CADM1, CNTNAP3, DNAJA2, CD47, NDUFB11, MFNG, CCDC90B, ICAM5, MRS2, SLC20A2, SLC35A1, ADAM10, TMEM126B, ABCC5, IGSF3, SLC35A2, CISD2, PSEN1, TPST2, NDFIP1, CANT1, PREB, PODXL2, SLC25A16, LETM1, VAPB, GGT1, SMAGP, SLTM, CAMK2D, TMEM161A, TPBG, PTPRD, UNC45A, MANEA, MFAP3, MCUR1, IFNGR1, SEMA7A, ITGAV, NRAS, ABHD16A, IMMT, SLC22A23, TMEM59, DPAGT1, EFCAB14, SLC25A23, REEP5, SQLE, F11R, TMED10, DHCR7, HLA-DQA1, SELENOI, TMEM177, LRP8, HYAL2, TMEM120A, RTN4RL2, CADM4, IL1RAP, TRIM59, ABCA1, SLCO3A1, B4GAT1, NAALAD2, TMEM63B, STX7, CEACAM1, MIPEP, PRNP, SLMAP, SURF4, PIGB, UQCRFS1, SLC2A1, HGSNAT, KCNAB2, CCR1, CCDC51, SLC25A10, SERINC3, SLC12A7, NCR2, SLC25A11, TEX28, TNFRSF13C, ITGA8, PTPRK, PLXND1, VKORC1L1, LAMB3, SLC33A1, PILRA, TMCC3, CXADR, LAIR1, PDCD1, LPCAT1, SLC43A3, TOMM70, SLC26A6, GAPVD1, RNF149, RRAS, TMEM68, MGAT4B, IL2RG, SLC38A1, HSD17B7, HHLA2, MTX1, TMEM106B, TMEM167A, RMDN3, SLC19A1, ATP11C, TAOK2, PTGES2, GOLIM4, GNA13, JAGN1, TMED2, ATP1A3, FAR1, NAPG, RAB39B, MGAT5, PEX3, SLC39A7, EMB, ADGRE5, FARP1, MTNAP1, EMP3, ERGIC3, MMP16, PANX1, SLC5A3, RAB18, CD19, LEMD3, GOLM1, MT-ND5, PEX16, STX4, TM9SF1, SCRIB, GPM6A, RELL1, GOLGB1, SLC25A42, EMD, SPCS3, EMC3, RDH11, SIGLEC10, FDFT1, ST6GALNAC4, IL12RB1, MOGS, P2RY8, FAM174A, OXA1L, TMEM38A, MTDH, CHPF, GIMAP2, COX15, NRCAM, IL21R, ATP2B1, TRAF3IP3, STBD1, ITGA2, ADAM22, ABCB8, WFS1, CYBA, SLC6A9, DCBLD2, ADAM19, PIGK, RPSA, CD40, YIPF3, SEC61G, SGCZ, TIMMDC1, LYN, RAB5B, VAPA, MPV17, PTPRG, KIAA1549, TAPBPL, CD53, CRTAP, SLC22A5, DCXR, SORL1, HACD2, EBP, ITGB3, CLN3, DHRS7B, PNPLA6, SLC7A5, EPS15L1, STS, NSDHL, SRC, DERL1, LY6H, DSC3, MMP15, CD44, PTDSS2, SLC44A1, TNFRSF10B, GNG7, KTN1, QPCTL, CR2, LIME1, ELOVL5, SLC27A4, ACVR2A, PTDSS1, SPN, CEPT1, F2R, CD33, TNFSF14, CD70, DAG1, SLC30A9, NRG2, PDCD6, DLG1, MUC21, UBR4, PHKB, LRFN4, ROBO2, FOCAD, NDUFA13, GPR15, TAPBP, ACSL1, CD99, ST6GAL1, RPN1, PLXNA1, PSD4, EDEM1, SIT1, GPHRB, MYCBP2, HACL2, PIGT, LRRC8D, JAG2, ERLIN1, PTPRA, CNTN5, KIAA0319L, LSP1, SMPD4, CNTNAP1, JAM2, RHOA, TGFBR3, DNAJC1, TXNDC15, DDR2, PRSS21, CDKAL1, CPD, ATP2B4, EVI2B, SLC25A6, TMEM41A, MGAT2, PECAM1, MCOLN2, STT3B, ACSL4, CD226, MELK, GALNT2, CEND1, SDHC, FFAR2, ICOSLG, APH1A, FCRL4, AAK1, CNNM2, CACNA1S, NDUFB1, SUN2, TMEM11, HLA-DQB1, CNNM4, CLCN6, MSMO1, EPCAM, BTLA, ADAM17, PIGN, GET1, IFNAR1, EPHB2, CERS2, HLA-DPB1, SLC31A1, PLPP1, MAN2A1, SCAMP2, CYC1, AP2S1, TNFRSF10A, SLC1A3, MYO1G, NOTCH2, ANKH, MAN1A1, MELTF, LRRC25, ATP1A4, LPCAT3, SACM1L, SPTLC2, IL6ST, SLC25A12, PTPRM, NCSTN, ADGRE2, SEMA6D, TMX1, CBARP, TMEM132A, TRAM2, SCAMP1, GNG5, SLC25A40, POM121C, YIF1A, SNTB1, SSTR3, ARL6IP5, P2RX5, AMFR, DNAJA1, MIA3, SLC12A6, RER1, PROCR, ULBP2, SLC38A5, FADS3, MILR1, SEL1L, SCD, CUX1, TMEM38B, RAB27A, TEX10, ORAI1, SLC25A5, ATP1B1, GYPC, RAP1A, ADGRG6, SEC61A1, UXS1, NEO1, LRP6, PPM1L, VMP1, FUT8, CD151, SLC20A1, FAM20B, CLIC2, CLN6, NECTIN3, TECR, CYBC1, PPP1R16B, RAB29, HLA-C, MR1, YIPF2, GPR183, ITGAX, NCAM2, LILRA1, CIP2A, PTPRF, HERC1, ABCB5, ACP2, GLMP, SFXN4, LY9, CD59, OPA1, RAB8B, TMED5, SLC25A24, SLC35B2, TNFRSF13B, TNK2, MTCH2, ZFPL1, TMEM126A, FN1, TGFBR1, HLA-DPA1, SLC8A1, PIP5K1A, ARMCX3, B4GALT1, NPTN, MAN1B1, MAVS, TLR7, CHRM3, TNFSF9, TSPO, LRRC8A, TMEM117, NUP210, ADGRG5, MFF, NPC1, AGRN, LPCAT2, SUSD3, SLC25A33, DCC, KIDINS220, MGAT3, INSR, ERGIC2, P2RY10, ICAM3, UBAC2, MLEC, OGFOD3, EMC1, FASN, SEMA4A, CLCC1, FAM171B, LMAN1, ALOX5AP, ADGRL2, ABCG2, TOMM20, TRPV2, BTN3A1, TFRC, LHFPL2, PHIP, LSR, ITFG1, CYSLTR1, MFAP1, EPHA6, VCAM1, HS2ST1, SFXN2, SLC12A9, PICALM, SLC25A1, NOC4L, GOLPH3, HSD17B12, ATP6AP2, RRP12, CDC42, TIMM23, LPCAT4, CIB1, LAMP2, ALCAM, SELL, IRAG2, PRAF2, TNFSF4, CHPF2, CHSY1, NOTCH1, P2RX1, SPINT2, YEATS4, PEX11B, FAM171A2, PLXNA3, TNXB, ATP5MK, ADORA2A, PCDH9, CNP, ITGB7, YIPF4, ADGRL1, TMEM165, CYB5B, SLC30A7, CISD1, SGPP1, LRIG3, SLC16A3, ITCH, NCKAP1L, SPNS1, NAPA, CDIPT, MT-ND4, GPAT4, SLC25A13, FLVCR1, RHOT1, FZD6, PLXNA2, WDR11, RASA3, CXCL16, SLC25A15, ESAM, ATP11B, CCPG1, LMBRD1

Column: 41467_2022_31810_MOESM12_ESM.xlsx-data-Gene
Caption: replicates. For primary myeloma, one primary sample MM1 was titrated at inputs of 25e6, **10**  Dataset 10
Genes (250): CNNM3, SLC26A6, GP1BB, VDAC3, TMED1, CYBB, PRKAR1A, SFXN1, CD47, ROR2, PLP2, TECR, GALNT7, SLC38A1, B4GALT3, MGAT2, STIM1, TGOLN2, ANO6, P4HB, ERGIC1, GP9, LYN, LNPEP, CLPTM1L, MGAT1, GLG1, LRRC59, DDOST, ITGA6, SLC2A5, SLAMF1, TREML2, TSPAN31, SLC5A6, HSP90AB1, ADGRE5, F11R, TMED7, ATP13A1, FLVCR1, FAS, PTPRA, NPTN, SLC25A5, SLC43A3, ATP1A1, CFL1, SPCS2, MSN, ALCAM, ATP1B3, MPO, CYC1, SLC7A5, ATP2B3, ARHGAP45, ERAP1, ERGIC3, VCL, PRKACB, GOLM2, HSPA8, PDIA6, IGF2R, GP5, TLN1, TREML1, SLC29A1, NOMO1, ADAM10, ICAM3, CXADR, SCAMP3, PTPRG, CLEC1B, TNFRSF18, CEMIP2, APMAP, BSG, CD40, LMF2, ITGAM, CD59, TAP2, SLC4A2, SLC2A3, SRC, TMPO, ITGA2B, SLC7A1, PLXNA1, CD84, GNAI2, QSOX2, NUP210, ITGB2, ITGA3, SLAMF7, SLC1A5, PTPRC, P2RX7, ADCY6, SSR4, ERGIC2, LMAN2, CADM1, EMC1, GOLIM4, PIEZO1, TRPV2, NCLN, SPCS3, LY9, CD36, CD44, SLC35B2, ITGB1, ZMPSTE24, SLAMF6, IMMT, CD38, TM9SF3, COX6C, MPIG6B, SLC30A1, IL27RA, LY75, SCARF1, GP1BA, ST6GAL1, LRRC8D, MPZL1, SELP, FCRL5, BTN3A1, CD5, NNT, PTPRJ, ITGAL, FN1, VTN, MMP9, SPN, TMED2, ECE1, CKAP4, HSP90AA1, SLC38A5, SEL1L, TRAM1, SLC25A20, SLC25A3, FCGR3A, LY6G6F, RHBDF2, STEAP3, ICAM1, SEMA4D, SLC44A1, PARK7, SMPDL3B, MT-CO2, ICAM2, TAPBP, CD46, STT3B, SDC1, CD74, SLC25A12, PECAM1, NRAS, RAB5C, GGT1, ITGB3, RPN1, CDC42, TFRC, TMC8, GALNT2, RACK1, SLC25A11, IGSF8, SLC3A2, RPSA, SLC12A2, LAMP5, STOM, INSR, AFG3L2, RAB8A, SLC25A10, RRBP1, ITGA4, ENO1, LETM1, LAMP1, FKBP11, RHOA, DSG2, TMED4, SLCO4A1, ATP2A2, STT3A, BPNT2, NCAM1, ATP11C, HLA-B, PLXNC1, TSPAN14, CD48, S100A9, ATP5F1A, PTTG1IP, ATP1B1, BTN3A3, ST14, CANX, CDC50A, ADAM17, CNTN1, SRPRB, SEC61A1, PLXNB2, ANXA2, MAN2A1, PEAR1, EPCAM, ATP1A3, RAC1, VDAC2, CD55, SEMA4A, SLC25A6, TMED9, MELTF, SEC11A, ATP2A3, GP6, SLC9A1, DCXR, TMED10, RAP1B, LGALS1, SLC1A4, NCKAP1L, EVI2B, ATP11B, ABCC1, PODXL

Column: 41467_2022_31810_MOESM11_ESM.xlsx-Supplementary_Dataset_9_-_Micro-Protein
Caption: were able identify an average of 601 membrane-associated proteins (Fig. 6D, E, Supplementary Data **9**)  Dataset 9
Genes (1237): MAN1B1, SPTLC1, LRRC8C, SLC22A23, PRKAR2A, SLC16A1, GPAA1, HIGD1A, SLC52A2, ARHGAP17, ITPR1, LPCAT3, MFSD1, USE1, SLC7A5, PIGO, TBC1D9B, GGT1, CPD, LAX1, TMEM41B, TRAM1, SLC20A2, SMAGP, GPR180, ARHGAP45, FAM174A, HACL2, SNTB2, JKAMP, SCD5, SLC37A4, NCR3LG1, LCP1, CYP20A1, PIGN, PTPRJ, G6PC3, SLC12A2, LAIR1, SLC35B2, TMED2, TESC, VDAC2, LMF2, S100A9, AQP3, PTPRA, SLTM, YIPF5, MGST1, SLC25A52, ATL2, CUX1, ACSL1, CHPF, PRAF2, PIP5K1A, ELOVL1, SELENOK, RAB35, ITGA4, CHSY1, GDAP1, RAB39B, SLC16A7, LAMP1, INPP5D, RELL1, NRAS, LPCAT1, RDH11, TMEM63C, RHOT2, BTN2A1, SCARB1, SLC26A2, PTPRC, CD47, TM9SF2, MTDH, NFXL1, CLN3, COX15, FAM234B, ROCK2, ATP7A, CHRM3, SCAMP1, PGAM5, PLP2, ATP2A2, CAV1, INTS2, NPTN, CEND1, TMEM131, RAB29, ORMDL3, FAM8A1, HLA-DQA1, ATP11C, TGFBR1, EHD4, PACC1, CD59, ENPP4, MMGT1, SLCO5A1, CTSB, NPC1, EFR3B, SPCS1, FOXRED1, ROCK1, ACSL3, PLPP1, TMC6, FNDC3A, RAB3D, KCNAB2, EHD3, SLC39A8, S100A6, SMPD3, LRRC8B, ITGA3, BCL2L13, EMB, ECE1, PREB, JAM3, FADS3, EI24, SEC61A1, GPHRA, CSK, RAB8A, LRRC8D, LIME1, APMAP, SSR4, ACVR2A, SLC25A17, NEMP1, TNFRSF8, NHERF1, SEL1L, TSPO, TNFRSF10A, SIGLEC6, ADAM17, MAN1A1, SLC25A32, SFXN3, MYO1C, HECTD4, HYAL2, CCDC51, SLC25A26, PLSCR1, TMEM209, ICAM5, SLC9A7, YES1, PXDN, ERMP1, QSOX2, NDUFB3, SLC39A3, LMBRD1, MICA, TMEM97, MFSD11, INTS1, POMT1, ATP11A, ABCA7, IQGAP1, GOLM2, CD28, MT-ND4, BST2, DNAJC5, ABCC4, TECR, ATP8B2, SLC1A3, PNPLA6, LGALS1, FOCAD, SLC16A3, NECTIN2, PLXNA1, ATP1A2, SLAMF7, SLC35B1, AMFR, HLA-A, TMEM201, GPR15, SLC39A7, RIPOR2, ADAM22, PPM1L, TMEM126B, S1PR4, MSN, IRAG2, MFF, RHBDD3, GPR107, SLC30A1, PALS2, PARVB, DEF6, SLC12A9, ICMT, COQ8B, VDAC3, LILRA1, ANO9, CDIPT, CLCN7, NRCAM, FAM120A, NCAM1, CD37, MTCH2, TMEM120B, SLC25A19, KARS1, MT-CO1, HLA-B, CD44, DNAJC1, MT-ATP6, CDKAL1, WASF2, SLC75A1, SNX18, BRI3BP, CLEC2D, DAGLB, HLA-G, ORMDL2, GPAT4, MARK3, SLC35F6, CDON, CDC50A, YIF1A, GRIN2D, MCAM, PLSCR3, LMTK2, EVI2B, GNAI2, RACK1, BTN3A1, DSG1, CDH17, ALDH3A2, TMEM33, CANX, SUN2, TMEM115, COMT, WFS1, PI4KA, SYNGR2, MLEC, ANO6, GALNT2, AGPAT2, TMEM258, LMAN1, TIMMDC1, MPHOSPH6, SLC25A13, MPDU1, LY75, SIT1, SLC4A11, ABCC5, TMEM63A, ADAM15, TMED9, FASN, RAB5C, EVI2A, SFXN4, TAPT1, TRIM59, SGPL1, TOR1AIP2, SLC25A51, SLC44A1, TM9SF4, NOC4L, SLC9A6, CXCR4, PLXNB2, CD46, TMEM132A, PRKD2, ATP1A3, RAB22A, NUP210, RTN1, IFNLR1, PARL, NDUFA13, CLDN12, AVL9, SLC35A2, CD70, ST14, GPRC5D, EMC3, CLPTM1L, EMC1, CNP, AHCYL2, KTN1, PANX1, STX4, TNFRSF11A, OGT, BMPR2, AP2S1, BPNT2, SEC22B, LEMD3, RNF170, CD48, CYB5B, HSP90AB1, ATAD1, GLMP, SLC26A6, SDCBP, NEO1, PRKACA, EMC6, RFTN1, GAPVD1, UBR4, ATL3, DDR2, PTPN2, NCLN, SLC9A1, NCKAP1, LMBRD2, GOLM1, SYVN1, YPEL5, FRMD6, STS, EPB41L2, SLC23A2, CLDND1, CYBB, SLC38A10, TTC17, TNFSF9, NDUFB4, IL10RB, DOLPP1, PEX16, CRB3, WDR11, CD99, LNPEP, EPHB2, NECTIN3, RAP1A, TMEM167A, SH2D3C, RANBP9, SEC63, ITGB5, IGFLR1, PEX11B, ABCD2, HLA-C, SLC12A4, DERL2, SLC16A10, ALG6, SUMO1, LY9, TTC7A, CASK, P2RY10, MFN2, ATRN, TMX3, MFN1, MAGED1, CAMK2D, DAG1, IL1RAP, TMEM259, CDC42, HSPA8, TMPO, SLC7A7, CNTN5, MPV17, KCNA3, LIMS1, CNNM2, PRNP, KIDINS220, KIAA2013, APBB1IP, DGAT1, ABCB6, IL27RA, MYO1G, KDELR2, CDS2, EFR3A, ATP13A3, SLC25A40, GSK3B, DIAPH1, P2RX4, MGAT3, CCR10, CXADR, IL2RG, RAB27A, SH3BP1, CYB561D2, B4GALT1, MGAT4B, SEC11A, KCNQ5, VIM, S1PR2, CNTNAP1, TMEM205, CYBA, TMEM68, TMED4, MT-ND3, TNFRSF1B, MT-CO3, TIMM50, RTN4, SPG7, ADI1, SYT2, ITGAV, TMEM70, CYP51A1, DDOST, ANO5, UNC93B1, ERBB3, TRAF3IP3, CEACAM1, AP2M1, SLC7A1, CAPN2, CD82, SCAMP2, ILK, ERLIN2, MYADM, SYMPK, SLC27A4, HYCC1, HERPUD1, ADAM10, MELTF, MAVS, RASA4B, TEX10, CLGN, TMEM245, ACSL4, CYBC1, MAN2A1, ITGB1, HMGCR, ELOVL5, ATP11B, SLC38A2, HACD2, RUSF1, NRP2, RRBP1, DHCR24, ITGA6, TMCO1, CNNM3, SLC25A46, UBIAD1, AGPAT3, PRSS21, ALG10B, FLOT2, TMEM147, RAB9B, MAN1A2, ICAM1, EFNA3, EMP3, LBR, GGH, DPAGT1, SDC1, TSPAN33, RPN1, PPP2R1A, LILRB1, LAMTOR1, APH1A, NCKAP1L, SNAP23, PSD4, SLC6A6, PHB1, YIF1B, INPP4A, SLC1A4, MAN2A2, PRKCB, ENO2, CD99L2, ANKH, SLC26A11, FAM171B, SLC7A6, C2CD5, SLC11A2, SLC45A4, NOMO1, SLC35F2, RHBDF2, SPTLC2, CLASP1, ATAD3A, PTK2B, SPPL2B, SLC67A1, BCS1L, ABHD12, SLC7A11, TSPAN3, TPCN1, MIPEP, ATP6V0A1, SLC25A23, TMEM154, SFXN1, RCC2, MT-ND2, ARMCX3, TM9SF1, BTN2A2, PIGS, SLC25A20, SLC25A44, LDLR, CERS2, ERGIC2, JAGN1, STK17B, PHB2, GNAS, SLC35A1, TMED10, STX18, MLKL, GALNT6, DERL3, SLC25A35, SLC25A3, PHKB, B4GAT1, MT-ATP8, EMC10, HLA-DRB5, CD58, OSBPL3, PLPP6, ACVR1B, PGRMC1, ST3GAL1, HSD17B7, MAPKAP1, SLC25A11, AP2B1, ELFN1, PRKCD, SLC19A2, COPB1, TBCD, MAGT1, EBP, CX3CL1, SLC35C1, MYORG, STT3A, NDUFB6, INSR, DHRS7B, SURF4, PRKAR1A, PDIA6, RAB30, FAM171A1, SLC12A6, CPNE1, SDHC, LILRB4, ROBO1, MSMO1, IGF1R, EFNB1, EFHD2, IGF2R, CNNM4, PIGT, MCU, FADS1, CISD2, MACF1, ALG9, ARAP1, SEC11C, PLAUR, ARHGEF2, LSR, SLC35E1, MGAT1, STX7, SLC4A7, VAPA, DAD1, PSEN1, LRFN4, DGKE, EFTUD2, SORT1, SLC2A14, HVCN1, ALG1, MYO6, FKBP8, SPN, PIP4K2B, SUSD3, OSTC, SLC38A1, FCER2, SQLE, TMEM126A, HCLS1, CAPNS1, MT-ND6, DBNL, TMEM263, SLC25A30, CLN6, PEX3, SLC25A15, SLC31A1, PRRT3, TMEM237, CHST12, UBE2D2, SEMA4A, SLC5A6, EMC4, GOLIM4, ENTPD4, NAPA, YME1L1, TMX1, SCRIB, MFAP1, FIS1, SEC61B, LEPROT, ATP1A1, TMEM41A, RTN4RL2, SFT2D2, CEMIP2, GALNT10, MT-CO2, KDELR1, SLC39A6, NDC1, LTAP1, SERINC1, NCSTN, ENO1, ATP6V0D1, ANXA1, STT3B, GOLT1B, NOMO2, BTK, KLRG2, C16orf54, TMEM120A, MGAT2, SLC38A5, GYPC, MCUR1, MCL1, SERINC3, ENTPD1, NOTCH1, FAM234A, LRRC8A, ARL6IP1, MGST3, RAC3, ERGIC3, CLIC1, DPY19L1, SLC39A14, VKORC1L1, NDFIP1, CBARP, CYC1, FDFT1, CD4, HS2ST1, CERS6, TAP2, B4GALT7, HM13, ALG2, SFXN2, KRTCAP2, SLC25A22, TMEM200A, RDX, P4HB, SLC19A1, ITGB2, LRP8, C1QBP, SLC15A4, RAB5B, LAMP2, TNFRSF17, PKN1, RETREG3, CLASP2, HLA-DRB3, RAB18, CARMIL1, LCLAT1, ATP9B, ALG8, RAB5A, LRRC59, TIMM21, ATP6AP2, SLCO3A1, SLC39A11, AGRN, TMEM184C, SLC2A1, RYK, RAB11A, GNG5, COX6C, MYCBP2, NSDHL, ALG5, SCAMP3, UQCR11, HLA-DPA1, ACP2, TMED7, TAPBP, PDCD10, STXBP3, SLC25A42, CLCC1, DCXR, NOB1, CLPTM1, CRTAP, PTPN1, GOLGB1, FAR1, ERLIN1, ATP6AP1, MFGE8, SLC43A2, CAP1, SLC1A5, ATP2C1, SOAT1, SSTR3, LYN, PIGK, CACNG8, SLC5A3, P2RX1, SLC67A2, ANKRD27, MCUB, ENSA, SRPRB, BLTP1, KCNA1, TRAM2, ADIPOR1, TGFBR2, MFSD6, UNC13B, PRKACB, MPC2, NOTCH2, IKBIP, TMC8, SV2A, NDUFB1, USP19, ACVR1, OXA1L, PTPRS, YIPF4, ESYT1, HLA-E, ZMPSTE24, MGRN1, SLC6A9, ERGIC1, SLC38A7, LMAN2, CD38, SEPTIN2, VPS35L, SELENOI, GALNT3, EDEM1, RAF1, TMEM101, PPP3CA, ALCAM, BTN3A3, CISD1, TFRC, TMEM43, STIM1, TMEM138, TOMM70, SLC43A3, TOMM7, CNIH4, MME, ABCD3, PODXL, INTS5, HSP90AA1, VKORC1, SMPDL3B, SGPP1, AP2A1, BAX, IL12RB1, COX7B, CD81, SYPL1, B3GAT3, AGPAT5, ADCY3, YIPF3, GLT8D1, CLEC2B, ADGRA2, NDRG1, SIRPA, TMED1, PDCD6, PIGU, DCBLD1, ABCB7, TNFRSF10D, COMTD1, PHKA2, TNFRSF10B, CFL1, SLC9A9, SNTB1, TM9SF3, ATP1B3, LIN7C, ZDHHC5, ABCB8, EIF2AK3, NUMA1, AAK1, BMPR1A, SCD, IL6R, LRP1, TMEM214, RHEB, ARL6IP5, DCC, FCGRT, EZR, MFAP3L, NNT, MACO1, ABCB1, MOGS, TM7SF3, L1CAM, MANEA, CPNE3, NT5E, FMR1, ATP2B4, PLXNC1, TCAF2, SLC25A5, SYNGR3, PLD3, GLG1, KRIT1, GNA13, ADA, LSP1, PIK3C2A, FKBP11, VMP1, CD151, SLC4A2, SYNE3, MTCH1, LIPE, YEATS4, SPCS3, ITFG1, SCAMP4, HLA-F, SLC25A10, ENPP1, SLC25A6, PEMT, ARF6, GOLPH3, ITGB1BP1, UTRN, CARMIL2, OPA1, NAE1, UNC45A, B3GNT2, TMEM67, ESYT2, CEPT1, COX11, HLA-DRA, TMEM117, SLC29A1, TM7SF2, STOM, TYRO3, NDUFB5, NKTR, SLC25A4, SLC2A5, ITPR3, IL6ST, PIK3CG, RIC8A, SLCO4A1, ITGB7, MPZL1, DLG1, ADGRE5, EWSR1, ASPH, LETM1, GOT2, ADD1, TRPM7, CDK5, SSR3, ATP2A3, CAPN1, HFE, RTN2, UGT8, TMEM11, SLC9B2, ADD3, ADCY7, GALNT1, LYPLA1, ICAM2, STK10, ALG11, C1orf159, CPT1A, HLA-DPB1, ATP13A1, LOXL4, DNAJA3, SLC25A16, TMX2, RPN2, UBE2J1, NDUFC2, TSPAN14, SLC30A7, TMEM161A, BCAP31, VDAC1, PARK7, SH2B2, ORAI1, LRBA, USP14, ST3GAL5, DNAJA1, CIP2A, SEC62, HLA-DRB4, RASA3, GNG7, IL17RA, SLC33A1, TOR1AIP1, SLC20A1, DDX3Y, IMMT, MET, FAS, P2RX7, NDUFA1, KDELR3, ACSL5, SEMA4B, FAM162A, RNF5, GPC6, B4GALT3, PGRMC2, TMED3, PDXP, M6PR, ERBIN, CYB5R1, LANCL2, MARK2, RHOG, PTDSS2, AFG3L2, TMEM165, IFITM2, CDK17, DHCR7, LRIG1, AKAP7, SLC25A1, HACD3, SWAP70, PICALM, CHAF1B, ATXN2L, SLC25A36, SLC41A3, PIEZO1, SUN1, BTN3A2, MFSD8, BSCL2, ITGA5, ABCD1, PECAM1, DPM3, GNAI3, B3GALT6, HLA-DQB1, HAX1, SLC43A1, MT-ND5, GDPD5, DSP, F11R, STEAP3, RPSA, LRFN1, SACM1L, SLC25A25, ATP5F1A, SMPD4, MT-ND1, ALG3, EMC7, SLC30A5, GPC1, SLC29A2, EHD1, TTYH2, ITCH, DNAJA2, POM121, CADM1, ADAMTS9, RER1, FLVCR1, RRAS2, CCDC47, ITPR2, MUC1, PTDSS1, STOML2, GALNT7, CD109, SSR1, TRPV2, FBXO45, DNAJC16, ERN1, BCL2, AUP1, TIMM23, MTFP1, TSPAN4, IGSF8, ZDHHC13, MBOAT7, NDUFB11, TLN1, RFT1, CD74, ABHD16A, RALB, CLIC4, SCARB2, ERAP2, TAP1, P2RY8, ATP1B1, SEZ6L2, SPNS1, CORO1C, FNDC3B, MTX1, ATP6V0A2, ITM2B, UBAC2, TMEM94, CD63, IFNAR1, RRP12, FMNL1, ADORA2A, ATG9A, C1GALT1C1, RHBDD2, SLC25A12, PLXNB1, NEU1, STING1, NCEH1, SLC39A10, NECTIN1, DOCK8, RNF122, CERS5, SLC3A2, TIMM17B, SLC12A7, ICAM3, CD53, IFNGR1, ATP5MF, PHIP, UBR3, PJA2, RMDN3, KIRREL3, BSG, SPCS2, DOLK, IFNAR2, ATP8A1, TLR7, TNFRSF18, ITGB6, COX7C, ABCC1, HLA-DRB1, DERL1, MARCHF5, ADAM9, MIA3, ITGAL, TXNDC11, SDF4, RHOT1, MAEA, TEC, JAG1, LPXN, ALOX5AP, S1PR1, HSD17B12, CACNG6, AGPAT1, NDUFB8, LANCL1, CLCN5, TMED5, ATP2B1, MFNG, ERAP1, FLOT1, PLEKHA2, EMD, TMX4, ATP5MK, TGOLN2, GXYLT1, ST6GAL1, TOMM22, LPCAT4
